Paper: PMC12287482
Source: Rummagene, which extracts columns of genes from supplementary tables. Genes are given as human symbols even where the study used another organism, and not in the table's order.

Column: 12672_2025_3208_MOESM1_ESM.xlsx-Table_S1-Supplementary_table1_Significantly_correlated_results_derived_from_CellMiner_database_predictions_P_0_05
Genes (8): SCPEP1, GDE1, CCNA1, TSPAN13, MX1, PLXNC1, CLEC5A, EREG
